Paper: PMC8484750
Source: Rummagene, which extracts columns of genes from supplementary tables. Genes are given as human symbols even where the study used another organism, and not in the table's order.

Column: fcell-09-726632.nxml--Interactors
Caption: As shown in **Table 1**  The biological functions of USP47KataninKIFC3PolβIKβ-TrCPYAPSnailSATB1RPS2β-cateninYB-1NLRP3
Genes (7): IK, KIFC3, NLRP3, RPS2, SATB1, YAP1, YBX1
